Paper: PMC11849274
Source: Rummagene, which extracts columns of genes from supplementary tables. Genes are given as human symbols even where the study used another organism, and not in the table's order.

Column: 12935_2025_Article_3697.nxml-Table_1-Antigen
Genes (21): CD19, CD22, CD33, CD38, CD4, CD7, CD70, CLEC12A, GPRC5D, IL3RA, KIT, KLRK1, LILRB4, NCAM1, PROM1, ROR1, SDC1, SLAMF7, TNFRSF13C, TNFRSF17, TNFRSF8
